Gene lists read by software from the paper's tables and supplementary files (Rummagene). Names were converted to human gene symbols, whatever the organism studied; row order is not kept.

Genes (6): PPARA, PPARG, EBF2, PPARGC1A, MEF2A, PPARGC1B
Column: 12864_2025_11868_MOESM6_ESM.xlsx-1-Unnamed_1

Genes (195): ARL4A, GDAP1L1, ABCA1, FAXDC2, GPT2, APOLD1, SEC11C, SEPTIN10, CCBE1, ALAS2, TESMIN, ARRDC3, LETM2, ALKBH1, BPGM, PLXNA4, GNAZ, TMCC3, POR, GNAT3, SULF1, PPARGC1A, GEM, SCTR, DAAM1, ADGRL4, TRIM13, SLCO2A1, SGK1, ADCY3, CCR1, IL1B, AFG3L2, SPSB1, TPRG1, ABLIM3, P4HA3, SLC22A3, MERTK, GAB2, CASTOR2, TMEM45B, CERK, FFAR2, DUSP6, CYP27A1, PHOSPHO1, LGALS4, NPAS3, HS3ST3B1, PDK4, DAPK2, ATP6V0A1, ACSS3, ST6GAL1, LRRC8D, PPP1R12B, IL1RN, CPB1, LRRC4, GPRC5A, SYNPO2, PTGR1, S1PR1, MED4, ZFAND4, VIL1, ACVR1B, SLC6A6, PCK1, PPA1, SERPINA6, GRIK3, ARHGEF6, P3H2, ZNF22, MSANTD4, CDH23, PIM1, RGS10, FAM13A, FOXN3, ZHX3, GMPR, PDE4D, SLC40A1, KIAA0408, TBC1D10A, ACADM, LTF, HK1, TM4SF20, OCLN, FBXO32, SLC10A6, CTNNBL1, AGBL1, MFSD2A, COQ8A, FGF14, KCNC4, GADD45G, FAM219A, GLIS3, ADCY2, SLC30A2, KCNMA1, SLC22A23, SRSF5, FBP1, PLEKHH1, SORL1, STC1, ARHGAP28, SEMA6D, HMGCS2, CMKLR1, DDAH1, PLIN2, GOT1, ITPK1, PREX2, FTL, KIF20B, MEGF9, CAPN11, COL2A1, UBE2Q2, QPCT, NEDD4L, KLF11, ZNF281, RNF150, PTX3, LBP, TTLL8, SIK3, NDRG1, ACER2, CSRNP1, SSH1, UCP1, CA12, USP53, HRH4, SLC22A5, TTC29, ADAMTS20, GPR156, SMOC1, ZNF592, ZFAND5, TMEM86A, HEY1, NR4A2, TACC1, CRACD, ADRB2, FKBP5, CAMP, NCAPH, SAV1, FAM124A, CPVL, MAB21L3, SLC35G1, KLHL12, SLC16A7, OVOL1, FABP3, CHP2, USP43, ASAP3, TCIM, ENTPD3, DYNLRB2, ODC1, SLC4A4, ATP1B1, PHACTR1, SLC4A1, KALRN, SH2D4B, SSH2, CCKBR, CCNG2, USP54, SCN3B, ENC1, MAP7, AHSP, SIAH2, ARHGEF28, PRKD3, SOSTDC1
Column: 12864_2025_11868_MOESM7_ESM.xlsx-1-Unnamed_4

Genes (35): ADCY5, ITGB6, LAMA4, KRAS, DGKE, FGF18, LPAR1, LPAR3, AKR1B10, HADH, SHC4, PRKCA, PLPP1, GPAT2, EGFR, HSP90B1, EBAG9, ITGA3, PHLPP2, ESR1, LCLAT1, CCNE2, CREB3L2, PPP2R3C, ACOT4, EIF4E, IL7, CCND3, LPIN2, PPT1, LPL, UVRAG, CDK6, PPP2R1B, PLCB4
Column: 12864_2025_11868_MOESM10_ESM.xlsx-1-Unnamed_2

Paper: PMC12291347
